Source: Rummagene, which extracts columns of genes from supplementary tables. Genes are given as human symbols even where the study used another organism, and not in the table's order.

Genes (8): ANO1, SLC26A9, APIP, SLC26A4, SLC9A3, ATP12A, EHF, SLC6A14
Column: 41598_2025_27111_MOESM1_ESM.docx-4-Gene

Genes (89): MPDZ, MUC5B, PATJ, MUC4, ATP6V1E1, ANXA6, MGAM, MUC20, CRB1, ABCB4, LRP2, KNCN, ATP1B1, ATP8B1, MSN, AQP2, EZR, CAV1, ATP6V0D1, F2RL2, ATP12A, ATP6V1B1, CLCA4, AKAP7, LMO7, CSPG4, ADRB2, KCNE1, MAL, LHFPL5, KCNMA1, AQP8, MUC1, ATP2B2, ERBB3, AJAP1, APIP, GJB6, ACY3, ATP6V0A4, ATP4A, ANO1, ADGRG2, ADAM17, LZTS1, ABCG5, LCT, AQP1, SLC26A9, NHERF2, SLC60A2, AQP5, CA4, SLC6A14, MIP, ABCA7, NHERF1, MUC5AC, CACNB3, ANK2, SLC26A4, CTSB, IGFBP2, ABCC6, CDHR2, IL6R, ABCC2, EGFR, KCNA1, ERBB2, DUOX1, CIB1, EHF, GNAT3, CD300LG, ABCG8, MAL2, ENPEP, AKR1A1, SLC9A3, EPCAM, DPEP1, CD44, ATP6V0D2, MREG, DPP4, CRB3, DUOX2, CUBN
Column: 41598_2025_27111_MOESM1_ESM.docx-5-Gene

Genes (74): SHROOM2, TGFBR1, PROM2, STX3, SLC4A7, SLC7A5, SLC39A4, SLC10A2, SLC22A4, SLC12A3, TRPM6, NAALADL1, TRPV5, SLC4A5, PLB1, SLC23A1, SLC29A4, TCIRG1, MUC3A, PFKM, MYO1A, P2RY4, SHROOM4, SLC22A5, SLC11A2, P2RY6, STX4, UMOD, SLC67A1, SLC46A1, RAB14, SLC5A12, SLC14A2, OTOA, SHROOM3, PROM1, SLC3A2, MYO7B, TLR9, SCNN1G, SLC26A3, SLC34A3, NPC1L1, SLC5A1, SLC6A20, SLC9A4, P2RY2, NRG1, S100G, VANGL2, SLC30A5, SLC22A12, PTK2, SLC5A8, P2RY1, SCNN1A, PRKCI, UPK3A, SCNN1B, SLC34A2, SLC12A2, RHCG, PKHD1, PDPN, OXTR, STXBP3, TF, RAB27A, SLC23A2, MUC3B, STK39, SLC22A11, SI, OTOG
Column: 41598_2025_27111_MOESM1_ESM.docx-5-Gene_1

Paper: PMC12673106
